Source: Rummagene, which extracts columns of genes from supplementary tables. Genes are given as human symbols even where the study used another organism, and not in the table's order.

Genes (14): CCR10, CD164, CD109, CD200, PROM1, TNFRSF10B, IL6ST, TNFSF10, CD74, HLA-F, MR1, HAVCR2, CD34, THY1
Column: 41467_2025_66318_MOESM1_ESM.pdf-1-Description

Genes (14): PKLR, CYBB, ASPA, ARSA, ADA, IDUA, GBA1, WAS, GALC, FANCA, GANAB, HLA-E, OTC, IL2RG
Column: 41467_2025_66318_MOESM3_ESM.pdf-0-Name_of_the

Paper: PMC12630883
